Paper: PMC3461241
Source: Rummagene, which extracts columns of genes from supplementary tables. Genes are given as human symbols even where the study used another organism, and not in the table's order.

Column: v1.xml-TABLE_1-Gene_symbol
Genes (38): CTSB, XPOT, IFITM2, DNAJC19, S100A11, SLC16A1, NSDHL, H2AC18, KRT18, LAP3, JUP, RAI14, LAMTOR3, HSD17B4, HACD3, ERG28, PTGS2, MIX23, BPNT1, TACSTD2, ERMP1, STAT3, ACSL4, SLC2A1, CPT1A, MAN2B1, UBE2L6, OAS3, AKAP12, ARFGEF2, GART, GSPT1, H4C2, PKP3, CTNNB1, HUWE1, UQCRC2, COX5A
